Gene lists read by software from the paper's tables and supplementary files (Rummagene). Names were converted to human gene symbols, whatever the organism studied; row order is not kept.

Genes (13): TP63, PRKN, PTEN, GRM3, NOTCH3, ANKRD11, SOX2, LRP1B, NF1, TP53, JAK2, ARAF, BRAF
Column: 12957_2025_Article_4103.nxml-Table_1-Gene

Paper: PMC12645754
